Source: Rummagene, which extracts columns of genes from supplementary tables. Genes are given as human symbols even where the study used another organism, and not in the table's order.

Genes (6): SELE, ARHGAP29, NKAIN3, CAMK2D, SMARCA2, ABCB1
Column: ol-16-03-3796.nxml--Gene
Caption: and -resistant (A2780-DR) cells, six mRNAs were selected for RT-qPCR validation. As shown in **Table I**  Different expressed genes identified by RNA-seq in cisplatin resistant and sensitivity ovarian cancer cell linesSELECAMK2DABCB1ARHGAP29SMARCA2NKAIN3

Paper: PMC6096159
